Paper: PMC11641310
Gene lists read by software from the paper's tables and supplementary files (Rummagene). Names were converted to human gene symbols, whatever the organism studied; row order is not kept.

Column: ijms-25-12677.nxml-Table_1-Unnamed_0
Genes (5): CEBPA CEBPB CEBPD FABP4 GATA2
